Paper: PMC9561780 (part 2 of 2)
Gene lists read by software from the paper's tables and supplementary files (Rummagene). Names were converted to human gene symbols, whatever the organism studied; row order is not kept.

Column: ADVS-9-2203040-s001.xlsx-Table_S10-Table_S10_DEGs_for_myCAF_and_myCAF-_tumors
Caption: cervical tissues, we collected CSCC samples from five patients for snRNA‐seq (Figure 1A; Figure **S1**)  Supplemental Table  Click here for additional data file
Genes (261): RPL37A, ALDH3B2, YBX1, RPL18, PPP1CC, SLC25A3, FAT2, GATM, ASAP2, EEF2, RPS10-NUDT3, RPL18A, PCNX2, IL6ST, RPS13, COMMD6, RPL32, SERPINB1, ATG10, IPO5, LRCH3, MTSS1, PI3, LYPD3, H3-3B, UQCRQ, MRPL36, RPL39, HINT1, DSP, NRARP, DDX5, MEA1, RPS3A, RPS29, TPM2, RHCG, MAPK13, RPL13, FAU, RPS16, RPS23, S100A2, RPL24, DDIT4, ANK2, ATP5MC2, SPINT2, RPL35A, ADH7, RPSA, SPP1, EEF1G, SRP14, NOP10, COL1A2, HSPB1, PPDPF, SNRPC, RPL34, KRT6B, TMA7, PCSK9, TUBB2A, LYNX1-SLURP2, CD9, CCND1, EPHA5, TPT1, IDH2, DYNLL1, TRIM7, CDK2AP1, RPL12, PPP2R5D, CD44, ZNF141, NUDCD3, PTPRS, ATP5PD, TXNRD1, SDC1, HLA-DQB1, RPS11, RPS2, NDUFS6, DSTN, RPS5, CHCHD3, RMND5B, RPL8, RPL27A, CALML3, GNG12, DSC3, RPL22L1, YIF1B, RPL13A, RPL36A, MRPS21, SCD, SEMA4B, SNX22, SERPINB3, AMBRA1, RPS10, STEAP1B, PCNP, RPL23, IMPDH2, GSTK1, SSR1, RPL41, GBP2, ATP2A2, RPL4, AKR1B10, RPL36, POLR2I, RPL10, EIF1, RACK1, KRT19, DUT, SRD5A1, PDZK1IP1, RPS21, RPS26, FABP5, RPL21, LY6D, RPL17-C18orf32, RPS3, RPS12, RPLP1, PPIA, H2BC5, RPL36AL, TTC7B, LAD1, BHLHE40, RPL17, CCT5, SERPINB5, RPL15, SERF2, ANGPTL4, PTPRG, NPM3, HMGA1, RPL31, RPL26, MAGOH, KRT5, CAPRIN1, NQO1, CITED4, WARS1, RPS19, RPS7, UBL5, UBA52, GBP6, ARL8B, SREBF1, MDK, JAG1, RPL29, RPL19, DNPH1, SLC35B2, OOEP, UQCC2, RPLP0, ARL4D, KRT13, CENPW, RPL10A, SSBP1, KRT17, SOCS2, SUB1, EMP2, RPP21, MIMS2, SLC35F1, GBP4, RPL28, MRPL14, PLP2, FASN, SERBP1, HSP90AB1, RHOV, RPL23A, RBFOX2, ITGB6, RPS6, KRT7, SERPINB13, KRT6A, RPS4X, H2AC6, H2AZ1, NOTCH3, LGALS7, COX4I1, EIF3E, SNX6, MAP3K13, DHCR24, RPL14, KRT6C, RPL27, PKP1, PLEKHA7, SORCS2, RPL5, VEGFA, ZYG11B, NSA2, WHRN, DTL, RPL3, SERPINB11, NME1-NME2, RPL37, RPS8, ARPC3, PTPRF, RPS15, CXCL17, GRB14, RPL30, PEBP1, RPL35, RPS28, UNG, STX3, PFDN5, RIMS2, RPS27A, DBI, COL1A1, THBD, NUDT8, RPS24, ANXA2, ID1, NPM1, RPL7, FADS2, RPS15A, GSTP1, ALDH2, POLA1, RPS14, EIF4A1, FGFBP1, EEF1A1, BTF3

Column: ADVS-9-2203040-s001.xlsx-Table_S10-Unnamed_1
Caption: cervical tissues, we collected CSCC samples from five patients for snRNA‐seq (Figure 1A; Figure **S1**)  Supplemental Table  Click here for additional data file
Genes (621): TMBIM6, COPE, EIF4EBP1, ANLN, NDUFB1, MICOS10, HMGB1, KRT7, MRPS21, KIF22, ATP5MF, ASF1B, CDK1, TWF1, DONSON, STX3, LYPLA2, DYNLL1, VDAC2, ACSL1, LYNX1-SLURP2, S100P, ERH, THBD, GSTM3, ERMP1, CCDC124, SRP14, PLPP2, GLT8D2, TMPRSS11A, SERINC2, SACK1A, BICDL1, PLBD1, MACROH2A1, RHCG, MRPS15, PSMG1, IDH2, SLIRP, RBX1, UQCRB, H2AJ, AKAP13, CHCHD1, TM7SF2, TP53I3, SRXN1, PSCA, MAPK13, COX6B1, NOL7, ME1, UQCRH, HR, VPS25, NDUFS8, TYMS, ARPC1A, NOSIP, POLR2F, NDUFB7, CCT5, PSENEN, SDCBP2, CALML3, NTS, KLF4, ARF4, SFN, GJB2, COX7B, ELOC, DNAJB2, COXFA4, CHCHD2, IDH1, KRTCAP2, RAN, TTC9, S100A2, UBE2T, CRYBG2, SULT2B1, CYP51A1, GSTP1, SPINK5, CDKN1A, PSMD2, NDUFS6, EGFL6, ADH7, ANAPC11, ATP5F1E, PRDX2, SMIM22, MORN2, PRC1, MRPL34, ATP5PO, RRM2, CENPW, EPS8L1, MRPL51, ZNF503, CENPN, TJP3, SEC11C, PDCD5, SEC61B, MIX23, ZNF750, ABHD2, PCMT1, VDAC3, RRM1, TECR, HPGD, UQCRQ, NDUFC2-KCTD14, MSMO1, HIGD1A, SNRPB, S100A14, LCN2, PSMC5, CLTB, SH3GL1, COX8A, PLCXD2, KLHDC8A, HSD17B4, CDKN3, MAOA, POR, NANS, NEURL1B, ATP5PF, MKKS, PLP2, JUP, CDKN2D, HSPE1, ADGRG1, EMP2, TFRC, PCNA, CTSD, SEM1, BCAP31, THSD8, NDUFB2, SNRPE, MRPL48, KRT13, TPD52, TIMM10, ID1, UCHL3, CCNA2, UBE2A, GNE, PSMD7, LAGE3, HEBP2, ZNF706, PAFAH1B3, TMED9, CCNB1, TOP2A, UFD1, DBI, SACK1D, TOMM40, CKS2, RAB11FIP1, LSM4, CIAO2A, NDUFB10, MYL6B, SERPINB11, GAPDH, DEGS2, UPP1, ATP5MGL, HSPA8, SNRNP25, NDUFB5, SSR3, AKR1C1, FH, PSMC2, COX7A2, ATP5MC3, HM13, FUT3, NDUFS7, TMA7, AQP3, SERPINB3, DDRGK1, ARMC2, GSTA1, MDH2, NDUFB9, ENO1, NECTIN1, MDH1, TM9SF2, GALNT7, MAL2, RHOD, TCP1, CD24, ALG3, NDUFB4, CENPF, ABCB6, SERF2, FTL, PSMA3, CBR1, IDI1, GLRX3, COX7C, TFDP1, SRA1, PHB1, COA3, PGD, ATP5MC1, AKR1B10, VPS4B, ATP1B3, LGMN, ATP5F1C, TXNDC17, CENPU, ADH5, AK1, AP2S1, H2AZ2, RPA3, CYCS, GNG5, AP1M2, MGST1, THEM6, FASN, SERPINB5, BLVRB, PGRMC1, NDUFA13, CLCA2, UBL5, REEP4, MMAB, NDUFC1, POLR2K, ATP5ME, SH3BGRL2, ECM1, LSR, TUBA1C, GPX2, MAL, UPK3B, TAGLN2, RANBP1, CCDC190, PFDN2, BIRC5, RPN1, BUB3, UQCR11, NUCB2, NR2F6, LGALS7, CYC1, SCD, RAB25, MND1, SREBF1, TSPAN6, PKP3, MREG, SRSF3, SERPINB13, STMN1, WHRN, GALE, SCEL, BDKRB2, KRT8, ANXA11, MOCS2, TKT, LYPD3, RAD9A, ATP5PD, COXFA4L3, TALDO1, SQLE, KRT10, PNP, BMP7, MYL12B, LY6D, TPX2, LSM3, ANXA1, ENSA, VCP, SMCO4, TGIF2-RAB5IF, HSD17B10, ACKR3, PPP1R14B, S100A11, COX5A, NAA20, IFI44, NAA50, SPRR3, SORT1, TSPAN7, TPM4, ELOB, FAR1, H1-2, YWHAZ, PDLIM2, SSBP1, ATG3, DNAJC19, GHITM, SPCS1, SMAGP, PRDX4, KRT4, NME1, GGCT, CNFN, COX6C, GSTA4, SNRPD1, HSP90AA1, DDX39A, FABP5, DZIP1L, S100A9, KPNA2, TXN, UQCR10, HMGN1, MKI67, TMEM205, PPIA, COX6A1, MRPL47, MYCBP, GGH, CARMIL1, PSAT1, SPINT2, SDC1, CLDN7, CEACAM5, KRT6A, DNASE1L3, GCHFR, TRIM7, COA6, PBK, SLURP1, TARS1, SKA2, DNAJB11, TUBA4A, LDLR, GMNN, SPTSSB, NDUFA12, SNRPF, LAD1, EIF6, FEN1, DAPL1, CSTB, GDF15, IL1RN, EME1, S100A6, PTGR1, CCT8, CXCL17, TOMM5, DUT, POLR2L, DNPH1, PPL, CYP4F3, PI3, UQCRC1, PTK6, RTKN2, ROMO1, CCDC80, MPC2, KRT18, NMU, TMEM106C, COX17, MYH14, MT-ATP6, GPR19, GRHL1, CCDC167, FGFBP1, MTX2, HMGB3, FAM3B, SEC61G, TEX30, CWC15, ALDH3A1, ASPG, ATP5MG, DHCR7, MPC1, BSG, ADRM1, PSMB2, S100A16, RMND5B, SOX21, GIPC1, ENY2, CEACAM6, PSMD8, EIF4G1, CCNB2, TRIM28, UQCRFS1, MYBL2, YBX1, GPI, SCNN1B, CYP2C18, PPDPF, CHMP4B, ZDHHC2, SAMD9, ZWINT, TTC22, AMTN, CALM1, MRPL13, GRHL3, NDUFS5, NDUFAF8, NDUFA11, CFL1, UQCC2, HNRNPAB, CD36, TBCA, SEC23B, TP53INP2, ETFA, PRDX1, ASAH1, RPN2, TMSB15A, ARPC3, NDUFA7, SLPI, ATP5MK, PET100, CDKN2B, ELL2, PSMA7, NET1, OAT, MRPL22, CYP4B1, DSG3, NOP10, UHRF1, UBE2M, CKMT1B, RAB27B, SLC25A5, DSTN, GTF3C6, TPD52L1, MT-ND2, ATP10B, NDUFB6, HINT1, PTGES3, NARS1, RAB5IF, CXCL14, AKR1C2, SERPINB4, NMB, MRPL14, A2ML1, UBE2V2, B4GALT5, NDUFAB1, POLR2E, SVIP, B3GNT5, PA2G4, CAPN2, COMTD1, AKR1C3, DTYMK, ATP6V0B, P4HB, RAB11A, DSC2, RAD23B, SRPRB, TMEM14A, GJB6, HMGN5, NUDT8, TSPAN1, HSPA4, JPT1, NIBAN2, PSMB6, NDUFC2, EPHX3, FAM162A, MCTS1, EPCAM, TSLIG1, SLC44A2, CLIC3, NQO1, ANXA2, VAPA, ACAT2, LSM5, TIMM13, CENPM, B4GALT4, SYPL1, CSTA, RPP21, GATM, CTNNA1, CHMP2A, ZNF185, MRPL52, GPR15LG, ATP5F1B, ETFB, POMP, CLINT1, TPI1, EIF2S2, PROM2, COPS9, VDAC1, ADH1C, MMACHC, H2AZ1, AFF1, MTPN, SAP18, CRAT, PSMB1, HSPB1, BOLA3, CYP2S1, ESRP1, SLC25A3, ATP5MJ, CENPX, TMEM167A, OCIAD2, SNRPA1, CMAS, PERP, TCEANC2, NUDT5, NHERF1, FUT6, GADD45GIP1, NBEAL2, ATP5F1A, TMPRSS11D, CMPK1, CYB5A, SPRR1B, CLCA4, NDUFA2, NDUFA1, DHCR24, KRT5, RDH11, PSMC3, TMEM59, UBE2C, NDUFB3, AURKAIP1, PCLAF, PTTG1, CRIP2, SNRPG, S100A8, CSE1L, EBP, TIMM8B, PPIC

Column: ADVS-9-2203040-s001.xlsx-Table_S10-Unnamed_2
Caption: cervical tissues, we collected CSCC samples from five patients for snRNA‐seq (Figure 1A; Figure **S1**)  Supplemental Table  Click here for additional data file
Genes (709): IGFBP3, GSTA4, NCBP2AS2, MSN, SLC5A6, MAP4K4, NDUFB10, CENPA, NCEH1, SF3B2, PTGES3, DAG1, SOX2, PHB2, HNRNPA1L3, PYCARD, PPP1CB, CNOT11, PKP1, RTF1, TPM1, CNIH4, CKAP4, NCBP2, AAGAB, SRP14, GSPT1, NOS2, TMEM230, RSL24D1, ETS2, EIF6, IMP3, CALML3, METTL26, SLC33A1, PHB1, NMD3, NOP56, NFIB, NCAPH2, GALNT1, EIF4A1, ATP1A1, RNF13, CAPG, TYMP, MRPS11, SELENOS, P4HB, HNRNPAB, GPNMB, CAB39, HCFC1R1, DYNLL2, KLHDC8A, SERP1, ABCA13, POLE2, TMED9, EMC4, ARL2BP, WRNIP1, SERTAD2, GTF2A2, PRMT2, BTG3, LIMA1, YIPF4, HDGF, PRKCI, ATP5MC1, C12orf57, COA6, NDUFS6, SENP5, KRT5, SUPT7L, ARIH1, SLC30A9, GDI1, NCK2, VCF2, ABCC5, PCDH11X, RPL4, SKIC8, AHCY, PSMC5, TBCB, NDUFB9, UNG, ZNF639, RPL22L1, RHOT1, DENR, SOX15, SRPRB, IPO5, MRPL55, TRIM28, PFN1, RPS19BP1, MT-ND2, CRELD2, ARF1, TALDO1, SEC23B, ATF4, CDK2AP1, RAB5IF, HMGA1, SMAD5, FABP4, RALY, ATP2A2, ALG3, VBP1, RNF149, KLF5, PTGFRN, UQCR10, EFNA1, BMP6, POLD2, HPRT1, H2AZ2, RAB11A, PKM, PDCD10, NAXE, DNAJC19, ILF2, NDUFB5, TNFRSF21, COLGALT1, LSM4, SNU13, TMEM109, MSI2, RAB34, SPARC, PARL, MAT2A, PSMA2, ATP2C1, COXFA4, TOMM20, TBL1XR1, SELENOT, CDH13, CALR, NOP10, NDUFAF8, NONO, COX6B1, CCT6A, APCDD1, BEST1, HEXA, EWSR1, UBA2, LMF2, MRPL51, NPTN, AKR1C2, LTAP1, COL1A1, TM4SF1, SRSF1, ADAM10, DCUN1D1, BLMH, GINS2, PSMA7, TMEM97, IGFBP2, ATP6AP2, ROMO1, DDX5, MPV17, SLC1A4, MPDU1, ILF3, TRIM59, PGRMC1, NDUFA1, SOX4, FAIM, SLC4A1AP, MRPL3, TGIF2-RAB5IF, SRP68, NENF, ANK2, PPM1G, HACD3, ACAP2, KRT8, AARS1, ITPR3, TSPAN7, DUT, SNRNP25, TMEM9, CERS3, SMIM26, GAS6, PDPN, TSPAN3, SLC25A39, ETFA, HSPA1B, ARHGEF15, LDLRAD2, RBP1, CCT3, TFDP1, NAA20, AP2M1, EIF2S3, FANCI, HSBP1, ELP5, RGMA, G6PD, B4GALT1, MYNN, TP63, AP2S1, TMEM106C, RPN2, XPOT, MAP3K13, TFRC, NDUFA12, HNRNPA1, IDH1, DAPL1, EBP, NME1-NME2, CRABP2, SPDYA, ATP5PO, COX4I1, PIN4, SLC35F6, PRKX, NSFL1C, NOTCH1, YWHAB, TXNL4A, PSMD7, C1QBP, PTPN14, POLDIP2, EIF2B5, RPL7L1, DSP, ATP1B3, COL18A1, PRPF19, CFL1, ACTR2, PITPNC1, MXD3, UFD1, SNRPD1, TM2D3, PSMD3, COPB2, ZBTB38, MDH1, LGALS9, GADD45GIP1, TMEM214, BUD23, COPS2, PRNP, SAT1, HNRNPA2B1, SYNPO2, MRPS26, PRMT1, NTRK2, MIEN1, OST4, SPG21, IQGAP1, ATP11B, PIK3CD, COXFA4L2, GANAB, SNRPD2, COASY, APMAP, CCT7, RHOV, TMED2, LAMP1, STARD7, EIF2B4, MORF4L1, SPINT1, FKBP4, CBX1, LMAN2, SERPINH1, TMED4, ATP5PF, MED10, SIAH2, FHL2, MCM5, MRPL41, GJB6, SLC39A11, TXNDC17, BST2, RCN2, UBXN1, S100A2, IREB2, CD9, SMCO4, SHMT2, RPP25, NOTCH3, NAA38, SEC61G, PLAC8, TLE3, GPS1, PPP2R5A, EIF5AL1, RYK, MELTF, KPNB1, COMMD4, STRAP, RPLP1, AP1B1, AKR1C1, DNASE2, MRPS5, FEN1, MAGEF1, IRAK1, PROM2, ZNF770, RBX1, EMC7, SNF8, EIF3J, DEGS1, LOX, HDGFL3, KREMEN2, HSPE1, NETO2, SPPL3, COX5A, SCAND1, NTS, GCHFR, DAZAP1, GATC, ARL2, CYB5A, PRDX2, DPY30, GBP6, IFT80, PCSK9, PDCD5, MFN1, PDIA3, RHCG, FTL, MIMS2, NUP93, LAMB3, DNASE1, SNRPF, MFSD1, RAN, SEMA4B, RPL35A, KRT17, TMED3, SCPEP1, PCNA, CXADR, PSMB6, GLCE, CEBPD, PLD3, EIF5A, PPP1R2, GIPC1, YWHAG, COX6A1, MARCKSL1, ECT2, DIS3L, ATXN10, ELOB, ALDH2, CLTA, SMAD3, XRCC6, NFE2L1, MBD2, PSMF1, TMEM147, LAMTOR1, JTB, POLR2E, UCHL1, EIF4G1, HMGB3, CYP2S1, ACTL6A, MRPL46, NGRN, FKBP1A, RPLP0, PTTG1IP, SON, HEATR5A, CFAP298, CDH3, GPN1, FLNA, MRPL11, FASN, TXNIP, RNF7, ZNF141, MRPL4, PDIA4, DZIP1L, PPM1L, SMC4, SAA1, SIRPA, MRPL33, GABRE, ATP5F1B, ANP32A, RTL8A, ARPP19, LMAN1, MPG, BABAM1, FKBP1C, EEF2, NAE1, GSTO1, PLD1, MKKS, RNASEK, RNPS1, SERF2, SNRNP70, EIF5B, LOXL1, UIMC1, RFC4, NME1, NRBP1, RTCB, WNT2B, DNAJB11, EIF2S2, UNC45A, TMEM259, PSMB1, MT-CO2, IDH3B, BCAP31, MANBAL, KRT6B, SOD1, CACYBP, KRT15, PFKL, LSM7, CNN2, GOLIM4, PSMA4, HSPD1, MYDGF, SNRNP200, TAGLN2, PSMG1, WHRN, CAD, EIF4A2, SEC62, LAMTOR5, CYB5R1, PREB, HIF1A, SCAMP2, TCP1, RPL31, POLR2H, GPX4, CXCL1, MRPL28, PEBP1, MTHFS, GJA1, CLSTN1, EHBP1, PHC3, F11R, HSP90AA1, LAMP3, SCO2, ARL6IP4, SNX17, KRTCAP3, ECE1, PSMD8, NDUFA13, PSMC3, PEDS1, PDHA1, SSR1, IRF6, COX7B, MCM3, MBNL1, CETN2, FURIN, BCL11A, DDB1, E2F4, SYNGR2, AGBL5, CSK, HSP90B1, SNRPE, RPS27L, EFNB1, NDUFB11, NUCKS1, SLCO3A1, CYCS, DMKN, PIGX, LAGE3, SNRPB, MRPS34, PCYT1A, UBE3A, UXS1, DSTN, MAPRE1, PSMD2, C19orf53, SNRPB2, POP5, MOB1A, DLG1, CCT8, IGSF3, DSC3, CASK, CHCHD2, JUP, RANBP1, GCLC, APP, NDUFA11, NDUFAB1, BLCAP, FAU, KCNJ15, PHGDH, AHCYL1, CCT5, HSPA5, STIP1, GJB2, LAD1, CLDN1, RPAIN, PYCR2, GAA, DNMT1, PSMD11, UBB, CTSH, SLC25A3, NUP62, TRMT112, TNK2, TM7SF3, BRI3BP, NFE2L2, ADPGK, ADRM1, KRT14, MORF4L2, RAB3GAP2, C15orf40, SRSF6, MESD, FGFR2, PHLDA3, PPP2R1A, BANF1, JAG1, U2SURP, IDH2, MLF2, HSP90AB1, DNAJA4, TXNDC9, CPNE1, DYNLT2B, CCT4, UQCR11, TCEANC2, ATRAID, NUCLEOLIN, MCCC1, SNX22, RBBP7, GTF3C2, WDR43, PLP2, SGPP2, GGCT, FNDC3B, UBL5, IDH3A, KRT10, CNPY2, TMPO, NEDD4L, VMA21, MYH9, ASPH, MRPS24, DYNLRB1, VCP, GAPDH, TOMM22, EIF1, NDUFS8, ATP1B1, UBE2G2, ITPA, TMEM14B, PAK2, CXCL14, C22orf39, PARP1, PFN2, TXNDC5, UGDH, HNRNPU, TUFM, HSPH1, ATP6AP1, MRPL47, TOMM40, FLAD1, SDF2L1, COPZ1, KPNA4, MRPS9, LDHB, FLOT2, TSPAN31, ODC1, PCBP2, FXR1, SORCS2, PA2G4, B3GNT5, SNRPC, EEF1E1, BAD, SNRPG, PCCB, GMPS, GNAS, ACADVL, COX5B, PQBP1, EID1, SCD, DHX9, AFTPH, SEC11A, PSME3, ACTR1B, PFDN2, CREG1, AUP1, RPS26, HSD17B10, UBE2A, SSR3

Column: ADVS-9-2203040-s001.xlsx-Table_S10-Unnamed_4
Caption: cervical tissues, we collected CSCC samples from five patients for snRNA‐seq (Figure 1A; Figure **S1**)  Supplemental Table  Click here for additional data file
Genes (304): CTSL, NCOA7, IFI44, S100A14, CCSER1, ASS1, TYMP, GNB2, MT-ND2, TNS3, TMEM176B, MT-CYB, RANGAP1, RNASE1, APOBEC3C, NUDC, TMEM50A, CLTA, COLEC11, TIMP1, PLS3, TPP1, HP1BP3, NIBAN2, CHI3L1, CARHSP1, MX1, TMPRSS4, KDM1A, ITGB2, CXCL9, TUBB4B, S100A10, ATP5MG, MBNL1, HLA-DRB5, BEST1, HLA-DRB1, PTGES3, ADAR, TNFSF10, ERO1A, MT-ATP6, KRT15, CYBB, MICOS10, S100A8, ATP5ME, ITGA6, MT1E, SLBP, PGD, CD68, LAMC2, ACP5, PLD3, FNBP1, MRC1, RBM47, SAT1, LGALS3BP, F11R, LAMB3, MT-ND5, TMPRSS11D, MCL1, ATP5MGL, MUC1, TUBA1B, GPNMB, LAPTM5, IFI44L, MT1G, MAL2, ARL6IP1, LAP3, ELF3, CA2, SH3BGRL3, RAC1, IFIT3, CKS1B, IDO1, RABGAP1, APOC1, CTSC, IARS2, LYZ, VCP, UBC, MAFB, CSTB, CLIC2, AQP3, NCOR2, CDC42, AP2M1, S100A11, HSP90AA1, CTSS, MT1X, RBPJ, GABARAP, FBLN1, CTBP1, ANXA1, S100A13, ADA2, TXNIP, EFHD2, TACC1, IFI35, TSPAN1, IGFBP3, FGL2, FLNA, PATJ, SPRR1B, PSMD4, C1QB, CRIP1, IFI16, C1QC, SPINK5, GPX2, EFEMP1, ENO1, IFI6, RPL11, GRN, STMN1, CLEC2B, RRAD, SELENOW, CTSB, CAV2, HS3ST4, EDN2, PAFAH1B2, TNFAIP2, ATP1B1, PLAC8, MEIS1, KRT14, TIMM8B, NFKBIA, TXN, IFITM2, EXT1, GAA, KRT16, B4GALT1, PLEKHO1, ISG15, SCPEP1, ISG20, IRF1, TK1, WIPF1, GSN, SAMHD1, CD63, FPGS, CAPZB, CD53, CES2, S100P, S100A4, NBL1, DST, IFIT1, ARL14EPL, RIGI, TP63, CMIP, GNS, DYNC2I2, CD81, LY6K, FBP1, MYL12A, FCGR2A, TMSB4X, NMU, CREG1, PKM, CSDE1, AGPAT2, GNLY, GLUL, CFH, TYROBP, APOE, ST14, MT-ND4, MT-CO2, FTL, CIRBP, NAP1L1, SLC40A1, FGFR3, GBP5, CLDN1, ATP1A1, ANXA11, H2AX, SERPING1, VIM, MT-CO3, CLDN7, CLDN4, CD3D, ADAM8, PSMD2, TMSB10, MMP12, CALHM6, DPP7, ARHGDIB, MYBL2, HCST, SRGN, APOL1, H1-10, SET, FCGR3A, BCAS4, MT-CO1, AGRN, HDGF, MT-ND3, IL20RB, ADGRE5, BST2, MS4A6A, CTSD, AKR1A1, LIPA, C1QA, LGMN, NUPR1, CXCL13, GPI, MMACHC, HLA-B, SH3GLB2, A2M, ACTB, CXCL10, COTL1, MFSD12, IL4I1, MT-ND1, SLC6A8, S100A9, RABGAP1L, ERAP2, CAV1, MMP9, MT2A, LGALS9, CD70, LMO4, CXCL11, PGK1, RNF145, TRIM29, CST3, CD74, LINGO1, EMP1, DNAJA1, OAZ1, FBXW5, CXCL14, LITAF, CXCL16, BCOR, DNASE2, ATOX1, NELFB, CD14, MT-ND6, COXFA4L3, IGF2BP2, BAIAP2, H1-0, SLPI, PLAAT4, TBL1XR1, HLA-DQA1, KRT8, PSAP, NKG7, HSPA8, CD24, S100A16, WDR1, TAGLN2, C1S, RND3, SECTM1, PSMB4, RNASET2

Column: ADVS-9-2203040-s001.xlsx-Table_S10-Unnamed_5
Caption: cervical tissues, we collected CSCC samples from five patients for snRNA‐seq (Figure 1A; Figure **S1**)  Supplemental Table  Click here for additional data file
Genes (407): RPLP1, IGFBP7, PALM, ATP2B4, IFNGR1, ETS2, RERE, RABGAP1L, ARHGDIB, MT1X, TGIF2, GSTK1, NTRK2, LSP1, KIAA1217, TSPAN9, A2M, MED13L, NCEH1, CALHM6, RPL36, BTG2, RPL34, IGSF3, CAV1, CACHD1, PCNP, ID2, RBPJ, IFITM2, RPL10A, CAV2, PLAC8, CYP7B1, RPL37, RPS3A, IFIT2, BLCAP, RPL28, TNFSF13B, SYNGR2, RPL32, CRIP1, WFDC2, RPL10, ADAM28, BTN3A2, CEBPD, KHDRBS3, TMSB10, N4BP2L2, IFIT3, FBXO32, BCL2, ARL14EPL, RPL41, LCP1, ARPC1B, IL18, HCAR2, NUDCD3, MT1G, CIRBP, PTPRS, SLCO3A1, CD52, ALDH2, GNAQ, HLA-DQB1, LPP, GNLY, APOBEC3G, RPS19, LY75, RHOC, ZFP36L1, EGR1, BASP1, C1S, CTSS, NTN1, ITGB8, TMEM123, TTC7B, MT2A, HIVEP3, BEST1, HLA-B, ROBO1, EEF2, S100B, TSC22D1, WARS1, GBP2, GBP1, CD74, SMOC1, DLG2, RPL11, SYNE2, TMEM176B, PLSCR4, PAM, LAP3, RGS10, OPTN, ITGB2, RNF217, DUOXA2, RPL30, CXCL9, RPS6, VSNL1, IDO1, TGFBI, RPL22L1, CFLAR, KRT15, HLF, LPAR6, CD14, PDLIM1, DUSP1, CBLB, LTBP4, CCDC152, C1R, PLPP3, NBEAL1, KLF6, PNRC1, EIF2S3, YAP1, KDSR, RPL9, TBC1D5, DCN, IL32, ZNF703, FYB1, PLAAT4, C1QB, GRK3, CD40, BTN3A1, STK17B, RPL36A, RACK1, APOO, EPAS1, WDFY1, RPL8, GABRB3, PTPN14, LAPTM5, HES1, S100A4, RPS3, RPS11, UBD, JUNB, FOXN3, AMOTL1, CX3CL1, ZSWIM6, RIPK4, INPP1, SH3RF2, ITGA2, RPS28, RPL23A, PIK3IP1, MARCKSL1, NINJ1, EEF1G, NUPR1, CHPT1, CDH3, LGALS1, RPL27A, C1QC, PDZD2, FOXP2, HLA-DQA1, TYMP, CDCA7, SECTM1, C3, NCOA2, CD44, RPL26, LAMB3, CYBRD1, PTK2, ITGB4, EIF3E, KIAA1671, POLR1D, LYZ, RPL29, TNFAIP2, COL3A1, SSBP2, UBE2L6, JCHAIN, HLA-C, RPL37A, TNFSF10, RPL18, STING1, PFDN5, MAST4, IGF1R, TENM4, BIRC3, PTPRG, GBP4, FBLN1, B2M, IGLL5, NFIC, ZNF318, RPL13, WEE1, HLA-DPB1, FLNA, RPL12, GPX1, ASS1, MET, PCCA, RPS27A, SAT1, LUM, ARHGAP24, THSD4, NFIA, TCF4, YPEL3, CDC42EP4, SAMHD1, RPS14, FAM177B, MS4A6A, RPS4X, BCAS3, EXT1, INSR, RPL19, ERC1, GLUD1, MDN1, MAML2, SLC35F2, ANK3, PRNP, RPL15, APOL6, ABCA13, ARHGAP26, USP34, UTRN, NEO1, TGM2, CXCL10, GPNMB, RIMS2, JUN, BCL11A, RPLP2, RPSA, RPL18A, IFITM1, CLDN10, SDK1, PABPC1, FAF1, FGL2, SELENOM, JAG1, STAT1, PPM1N, MYH9, WNT5B, NCOA7, RPL23, LYPD5, GBP5, RORA, RPS5, ZFP36, C1QA, FCER1G, PLEKHA7, NLRC5, RPS27, NCOR2, SNX6, ITPRIPL2, CTSC, CLU, NCK1, PPP1R12B, FRMD4A, SERPING1, FNBP1, GNAI2, GAS6, GLIS3, NFKBIA, RPL13A, BTG1, IFITM3, TYROBP, DST, CXCL11, PDP1, LITAF, IL6ST, BHLHE41, RPL5, EEF1A1, NKG7, LYN, SYNPO2, WDR49, CD3D, RPS12, PDK3, IRF1, MCMDC2, FOS, STEAP1B, MYL9, ATF3, H1-10, DUOX2, RPS8, TNS1, EGFR, TAFA2, CLDN1, SAA1, LAMA5, EVA1C, PTPRC, TTC28, RPLP0, DPYD, MDGA2, RPL3, IL2RG, CSF1R, APOBEC3C, NOP53, SCARA3, PPA1, SCIN, PML, HLA-DRB1, HCST, IFI16, FCGR3A, ESR1, VIM, SGK1, WIPF1, ARID5B, PBX1, RNF19A, ARHGEF28, FER, SPARCL1, CAVIN1, MT1E, RPS2, VAMP5, SORBS2, LBH, AUTS2, TNFRSF21, IGF2BP2, TACC1, SLFN5, ZBTB20, ADARB2, SLC35F1, FOXP1, TPT1, TXNIP, PARP14, ITGA6, SRGN, CD81, EPSTI1, SZT2, COTL1, PSAP, SCD5, RPL31, IRF2BP2, PRCP, MSN, MUC16, AIM2, CHCHD3, GLUL

Column: ADVS-9-2203040-s001.xlsx-Table_S10-Unnamed_6
Caption: cervical tissues, we collected CSCC samples from five patients for snRNA‐seq (Figure 1A; Figure **S1**)  Supplemental Table  Click here for additional data file
Genes (344): EYA2, TSPAN9, EGR1, ATG10, ATF3, ID1, PLAT, AKR1B10, WASF2, SLC35F2, BHLHE40, POF1B, SCP2, CSTA, ATAD2, ATG3, TRIM29, ADGRL2, EHF, NUPR1, UPK3BL1, RPS10, PHLDA1, TMEM40, COBLL1, SLPI, RPL27A, CD47, ATP13A4, PCNP, HLA-B, CCDC152, CEACAM5, NIPAL2, CDKN2A, CD74, ABLIM1, RPLP2, BICDL2, CEACAM6, ELF3, LCN2, PTPRG, CDKN2C, MACF1, S100A9, NBEAL1, CALML5, UGCG, B2M, SDR16C5, ERO1A, ELOVL1, GNG5, NUCB2, SDC4, KYNU, EFHD2, RPS29, SLURP1, S100A7, RPL11, TTC22, VAV3, NAA50, BNIP3L, ITM2B, CST3, PRDX1, YAP1, LRRFIP1, RPL12, ZNF185, FAF1, TMEM59, RPS12, RPS3A, PPP2CB, RPS7, CAST, ARG2, THSD4, IL20RB, EZR, CDC42, RPS27, NHSL2, TMSB4X, MAL2, CENPW, JUNB, CYSRT1, CD59, GBE1, MT-CO3, NEBL, KRT7, PI3, CYBA, YIF1B, RPL14, SERPINB11, PIM1, RPS23, KLF4, GNLY, GALE, STX3, HMGB2, LYPD3, TPRG1, S100A8, JUN, DSG1, SERPINB4, NDUFB4, FABP5, CES2, AFDN, SPRR2A, KLK11, COLEC11, TPD52L1, PTPRS, LRRFIP2, RPS8, RPL32, ITGA6, KRT16, TMPRSS11A, NDRG1, CITED4, NUDCD3, ANXA1, CBR1, RRM2, FAM135A, HOPX, S100A12, LAPTM4A, VEGFA, KLF3, SYTL1, RPL29, SLK, RPS10-NUDT3, NDRG2, RPL8, LYNX1-SLURP2, UBAP1, BCAS4, PTMA, PPL, TIPARP, DPYD, ARLN, KRT4, CLDN4, TPT1, MT1E, IL6ST, CALM1, RPL24, GRHL3, CWC15, RPS3, RPS27A, CRIP2, CRIP1, MKNK2, TXN, RSRP1, S100A14, RPL34, SERPINB3, RPL35, NPC2, SLC35F1, MTSS1, SERBP1, RAD51B, CLEC2B, CLCA4, GLUL, FAM3B, NQO1, PICALM, ACADM, MMACHC, CD24, KRT24, VDAC2, LGALS3, AKAP13, PRSS27, SPRR2E, CXCL17, MMADHC, RAB7A, PABPC1, SVIP, GSN, CLIC3, ATP5MGL, PGD, CNFN, CYP4B1, TMEM45B, NMU, NDUFC2, RPL21, HLA-DQB1, PLIN3, SPINK5, STOM, LYPLA1, RPL15, TMEM54, INPP1, SCEL, TMPRSS11D, UQCRHL, NCCRP1, PPP1R13L, UBC, AGL, RPA2, NAMPT, ZFP36, CNBP, RPL7, MT1X, TMPRSS4, CRYBG3, MAL, SELENOK, IFT25, SPRR1B, RPS14, MPZL2, SMIM22, KLK10, LY6D, TIMM8B, COX17, SDHD, NPEPPS, HNRNPA3, ELL2, PTPN13, TAFA2, CRNN, PDZK1IP1, ATP5MC3, PPP4R1, KLK13, KAZN, NHSL1, HEBP2, S100P, H2AZ1, A2ML1, RPS15A, SASH1, RPL30, FOS, RPL37A, UQCRH, EMP1, CAP1, RPL3, ZYG11B, FAM162A, RAB25, DAAM1, RAC1, PPDPF, LY6K, INPP4B, RPS13, ANXA11, CRYAB, DUSP1, CCSER1, RPS20, EPHA2, CTSD, HLA-C, YBX1, ATP5MG, TACSTD2, IVL, CARHSP1, SPRR3, EEF1A1, AMBRA1, MT2A, S100A11, REXO2, NOTCH2, GNG12, GPR15LG, MT-ND1, AQP3, STMN1, TTC7B, RND3, KRTDAP, TMEM45A, DDIT4, KLK8, MT1G, MXD1, RPL9, RPL5, RPS6, HMGN2, CSRP2, ITSN2, RPL37, TTC9, CTSB, KRT6C, RANBP9, GRHL1, CRYBG1, S100A10, SPRR2D, KLK12, ZFP36L1, ARL14EPL, CACNA2D3, SPRR1A, RPL10A, ECM1, RPS24, ACTB, PERP, SLC2A1, RPL18A, NFKBIZ, FRMD6, SCNN1B, RPL41
